Paper: PMC8463096
Source: Rummagene, which extracts columns of genes from supplementary tables. Genes are given as human symbols even where the study used another organism, and not in the table's order.

Column: NIHMS1737333-supplement-Table_S3.xlsx-Sheet1-Unnamed_0
Genes (86): ABHD4 AEN ALDH4A1 APOBEC3H ASTN2 ATF4 ATF7IP2 AZIN2 BAX BOP1 C11orf24 C1QBP C2CD2L CACNB3 CD70 CELSR2 CHLSN CKLF DNAJC1 FOXP4 GAMT GBP2 GNA15 GNL3 GSS GSTM3 GZMA HDGFL3 HNRNPDL HSP90AB1 IDNK IFI44 IFIT2 IFRD2 IL18RAP ING5 KLF2 MAN2A2 MEPCE METTL1 MICAL1 MIDN MPZL1 MSRB2 MYC NAA15 NBPF14 NOL6 NOP16 NR1H3 NRBP2 PCBP4 PDE7B PDIA5 PHLDA3 PIGW PMEPA1 POGLUT1 POLR1F PTMA RAB15 RGL1 RNFT1 RORC RPL39L RSL1D1 RTN4RL1 SAMD4A SFPQ SIDT2 SLC22A23 SMIM3 SNTA1 SPATA18 STT3A SYTL3 TIGAR TM7SF3 TRIAP1 TRIB1 TRIB2 TSR1 UBE2S USP46 VWCE ZNF335

Column: NIHMS1737333-supplement-Table_S2.xlsx-Upregulated_genes-Replicating_v_Latent
Caption: overlapped in 2 independent transcriptome analyses of HIV-1 latency models in resting T cells (**Table S2**)
Genes (60): APOLD1 ATP6V0C BCL3 CARD16 CCNA1 CHAC2 COX17 DOC2A DUS4L FIZ1 G6PD GEM GLRX2 GSK3A H1-10 HSD11B1 IFIT2 IFNGR1 IGFBP6 IL17A IL17F IL23R INO80E JUND KGD4 KRT10 METRNL MSRA MT1E NDUFA12 NDUFB3 NDUFB4 PACRGL PIGH PLAU RPS27L S100A11 SESN1 SLC16A3 SLC2A4RG SMIM14 SOCS1 SP2 SPR ST7 TAGLN3 TGFB1 TPK1 UBALD2 UPRT VCF2 WAS WDR20 ZBED3 ZFP36 ZNF396 ZNF610 ZNF613 ZNF670 ZNF852

Column: NIHMS1737333-supplement-Table_S2.xlsx-Upregulated_genes-Replicating_v_Negative
Caption: overlapped in 2 independent transcriptome analyses of HIV-1 latency models in resting T cells (**Table S2**)
Genes (259): AAMDC AFDN AHI1 ANAPC11 ANKRD37 AP1S1 APOBEC3H APOD ATOX1 ATP5F1E ATP5IF1 ATP5ME ATP5MF ATP5MJ ATP5MK ATP5PF ATP6V0C AURKAIP1 BBC3 BLVRB BOLA3 BRI3 C12orf57 C15orf61 C19orf53 CAPNS1 CARD16 CARD19 CAVIN3 CCDC59 CCL18 CCL3 CCL4 CD52 CD63 CD70 CIAO2B CIB1 CKLF CKS2 CMC1 COMMD1 COMMD6 COPS9 CORO1B COX14 COX16 COX17 COX5B COX7A2 COX7C COX8A COXFA4 CREM CRIP1 CSF2 CSTB CXCR3 CYBA CYSTM1 DAD1 DEMA1 DOC2A DPM3 DRAP1 DYNLL1 DYNLRB1 DYNLT1 EDF1 EID2 ELOB EMP3 FKBP2 FOS FTH1 FTL FXYD5 G0S2 GADD45GIP1 GDF9 GLRX2 GNG8 GPX1 GTF2H5 GZMB H1-10 H1-3 H1-4 H2AC20 H4C3 HCST HES4 HILPDA HINT2 HRAS HSPB1 HSPE1 ID3 IER5L IFI27L2 IFI44 IFI6 IFITM1 IFT27 IGFBP6 IGFL2 IL13 IL17F IL1R2 IMMP1L INO80E ISG15 JOSD2 JUND KGD4 KLK1 KRT10 KRTCAP2 LAGE3 LAIR2 LAMTOR2 LAMTOR4 LAMTOR5 LGALS1 LIN37 LSM10 LSM5 LSM7 LTA LY6E MAP3K13 MCMDC2 MDK METRNL MICOS10 MIF MMP10 MRPL33 MRPL36 MRPL41 MRPL52 MRPL53 MRPL55 MRPS18C MRPS21 MRPS28 MSRA MSRB2 MT1E MT1X MT2A NDUFA12 NDUFA13 NDUFA2 NDUFA3 NDUFA6 NDUFA7 NDUFAF8 NDUFB1 NDUFB3 NDUFB4 NDUFB6 NDUFC1 NDUFC2 NDUFS6 NDUFS8 NOP10 ORMDL2 OST4 PDCD5 PET100 PFDN2 PFDN4 PHLDA2 PHLDA3 PHPT1 PIN4 PLAC1 PLAUR PMCH POLR2F POLR2I POLR2L POLR3GL POU2F2 PPM1N PPP1R35 PSMA7 PTMS PTS RBIS REX1BD RGCC RGS16 RILP RNF181 ROMO1 RPA3 RPL35 RPL36 RPL36AL RPL41 RPS19 RPS19BP1 RPS26 RPS27 RPS27L RPS28 RPS29 RSRC1 S100A11 S100A6 SAT1 SAT2 SCAND1 SEC11C SEC61B SEC61G SELENOM SF3B5 SH2D2A SLC2A4RG SLIRP SMIM11 SNRPB2 SNRPG SRA1 SSR4 SVIP TBCA TIMP1 TMA16 TMA7 TMEM258 TNF TNFRSF12A TNFRSF18 TNFRSF4 TOMM7 TRAPPC1 TRAPPC5 TRAPPC6A TRMT112 TSTD1 TZMP1 U2AF1L4 UBALD2 UBE2D2 UBL5 UBXN11 UPP1 UQCC3 UQCC5 UQCR10 UQCR11 UQCRQ YBX1 ZG16B ZNHIT1

Column: NIHMS1737333-supplement-Table_S2.xlsx-Upregulated_genes-Latent_v_Negative
Caption: overlapped in 2 independent transcriptome analyses of HIV-1 latency models in resting T cells (**Table S2**)
Genes (34): AGER ANKRD26 ARL6IP4 ATG101 CCDC85B CCL3 CCS CFAP44 CIRBP DHRS2 EEF1D ETFB EXOSC4 GNG8 GPX1 IFI44 IFI44L IFT27 IL13 ISG15 LAMTOR4 MCRIP1 POU2F2 RGS16 RILP RPS19BP1 RPSA SELENOM SYNE3 TNFRSF18 TNFRSF4 TSLIG3B USF2 ZNHIT1

Column: NIHMS1737333-supplement-Table_S2.xlsx-Upregulated_genes-Intersect_Replicating_v_Latent__v__Replicating_v_Negative
Caption: overlapped in 2 independent transcriptome analyses of HIV-1 latency models in resting T cells (**Table S2**)
Genes (22): ATP6V0C CARD16 COX17 DOC2A GLRX2 H1-10 IGFBP6 IL17F INO80E JUND KGD4 KRT10 METRNL MSRA MT1E NDUFA12 NDUFB3 NDUFB4 RPS27L S100A11 SLC2A4RG UBALD2

Column: NIHMS1737333-supplement-Table_S2.xlsx-Upregulated_genes-Intersect_Replicating_v_Negative__v__Latent_v_Negative
Caption: overlapped in 2 independent transcriptome analyses of HIV-1 latency models in resting T cells (**Table S2**)
Genes (16): CCL3 GNG8 GPX1 IFI44 IFT27 IL13 ISG15 LAMTOR4 POU2F2 RGS16 RILP RPS19BP1 SELENOM TNFRSF18 TNFRSF4 ZNHIT1

Column: NIHMS1737333-supplement-Table_S2.xlsx-Downregulated_genes-Replicating_v_Latent
Caption: overlapped in 2 independent transcriptome analyses of HIV-1 latency models in resting T cells (**Table S2**)
Genes (170): ABCA2 ABCA7 ABL2 AGER ANKRD50 ARAP1 ARFGAP1 ARHGAP30 ARHGAP45 ARID1A ATG2A ATP10A ATP2A3 BIRC6 BLTP1 CAD CAND1 CCAR2 CCDC88B CCHCR1 CCL22 CD93 CFAP44 CLCN7 CLUH CNOT1 COL6A3 CPSF1 CRY2 CUL9 DDB1 DENND3 DENND4B DGKD DIAPH1 DNAH1 DNAH11 DST EDC4 EIF4B ELAPOR1 EP300 ESYT1 EXTL3 FAM53B FBH1 FHIP2B FLNA GAB2 GANAB GBA2 GCN1 GDPD5 GSDMB H6PD HDAC7 HERC1 HMGXB3 HSPA4L HTT HUWE1 IGF1R ILRUN INTS1 INTS3 IPO4 IREB2 ITGA5 ITGAL ITPR3 JAK3 KNTC1 LRCH1 MACF1 MADD MLLT6 MMS19 MNMIP1 MTMR3 NAT10 NBPF10 NBPF8 NCAPD2 NDOR1 NDRG2 NEURL4 NLRC5 NLRP1 NLRP2 NUP188 NUP210 PCNX3 PGGHG PHKA2 PIEZO1 PITPNM1 PLCG1 PLCL2 PLD2 PLEKHO2 PLXNA3 POLE POLR3B PPRC1 PRPF8 PRRC2B PTK2B PTK7 PYGB RANGAP1 RCC2 RECQL4 RETREG3 RGL1 RTL10 RTL6 SEC24C SEC31B SELENOI SF3B3 SIDT2 SLC27A4 SLC4A5 SLFN13 SMCR8 SMG1 SMG5 SNRNP200 SPATA31G1 STAT5A STK11IP STK35 STK38 SUN2 SYNE2 TARBP1 TBC1D9B TICRR TMC6 TMEM94 TONSL TPCN2 TRIM28 TRPV1 TTN TUBGCP6 ULK1 UNC119B UNC45A USP22 USP24 VARS1 VAV1 VPS13B VPS39 VSIG10 WBP1L XPO5 XPO6 ZACN ZFYVE9 ZNF132 ZNF154 ZNF266 ZNF512 ZNF514 ZNF589 ZNF592 ZNF783 ZSWIM8

Column: NIHMS1737333-supplement-Table_S2.xlsx-Downregulated_genes-Replicating_v_Negative
Caption: overlapped in 2 independent transcriptome analyses of HIV-1 latency models in resting T cells (**Table S2**)
Genes (509): AARS1 ABCD2 ABR ABTB3 ACLY ACO1 ACSS1 ADAM10 ADAR ADCY7 AGL AHCYL2 ALDH18A1 AMFR AMPD2 ANAPC1 ANGEL1 ANKFY1 ANKRD27 ANKRD28 ANLN ANTXR2 AP1B1 AP1G1 AP2B1 API5 AQR ARAP1 AREL1 ARHGAP19 ARHGAP30 ARHGAP45 ARHGEF6 ARNT ATF2 ATG13 ATG9A ATL3 ATP11B ATP13A1 ATP13A2 ATP13A3 ATP2A3 ATP2B4 ATP6V0A2 ATP8A1 ATP8B4 BLTP2 BRPF1 C2CD5 CAD CAND1 CANX CAPRIN1 CARMIL2 CASC3 CASP2 CCAR2 CCDC117 CCL22 CCNF CCP110 CD84 CDC23 CDC42SE2 CEMIP2 CEP120 CEP85 CERK CHPF2 CLASP1 CLASP2 CLTC CMTR1 CMTR2 CNOT1 COPA COPG1 CPD CPSF1 CRKL CRTC3 CSDE1 CSE1L CTDSP2 CUL4B CUL7 CYFIP1 CYFIP2 DCAF1 DCTN1 DDB1 DDX3X DENND11 DENND4A DENND4B DENND4C DENND5A DGCR2 DHTKD1 DIAPH1 DIP2B DIS3L DNAJC14 DOCK2 DOCK8 DOCK9 DPYD DPYSL2 DROSHA DTL E2F2 ECPAS EDC4 EDEM1 EEIG1 EFTUD2 EHMT2 EIF4G2 ELAPOR1 ELMO1 ELMO2 ENPP2 EPG5 ERAP1 ERAP2 ERMP1 ESPL1 ESYT1 ESYT2 ETS1 EXO1 EXOC5 FAM168B FAM53C FAM91A1 FANCI FBH1 FGFR1 FHIP2A FIRRM FKBP5 FLII FLNA FLNB FNIP2 FOCAD FOXJ2 FOXM1 FRMD8 FTO GAK GALNT10 GANAB GBA2 GCN1 GEMIN4 GEMIN5 GGA2 GIMAP6 GIT1 GLE1 GNA13 GNPTAB GNS GPD2 GPRIN3 GTF3C2 GUCD1 GYS1 HDAC6 HEATR1 HERC1 HIF1AN HIPK3 HIVEP2 HK1 HMGXB3 HPS3 HPS4 HPS5 HUWE1 HYOU1 IARS1 IARS2 IDE IKZF1 IL10RA INPP4A INPP5B INPP5D INTS1 INTS2 INTS3 INTS7 INTS8 IPO5 IPO9 IRF4 ITGA4 ITGA5 ITGAL ITK ITPR3 JADE1 JAK2 JAK3 KANSL3 KCNAB2 KCTD20 KDM3A KDM4C KIAA0040 KIDINS220 KIF11 KLHL12 KNTC1 LANCL1 LASP1 LBR LCP1 LDLR LIMK2 LNPEP LRBA LRIG1 LRPPRC LRRC8D LZTR1 MADD MAN2A2 MAP3K1 MAP3K14 MAST2 MAU2 MBTPS1 MCCC2 MCM2 MCM3 MCM3AP MCM4 MEAK7 MED12 MED23 MED24 MFN2 MFSD6 MIB1 MIDEAS MIEF1 MMS19 MMS22L MON1B MSH6 MSN MTHFD1 MTMR2 MTMR3 MTMR4 MTOR MYBBP1A MYBL2 MYH9 MYO1C NAT10 NBR1 NCAPD2 NCAPD3 NCAPG2 NCKAP1L NCOA1 NCOA2 NCOA3 NCOA4 NDST2 NEK7 NELL2 NEMP1 NIBAN1 NLRC3 NLRC5 NLRP1 NNT NOTCH2 NPLOC4 NSMAF NT5C2 NUDCD3 NUP155 NUP160 NUP188 NUP205 NUP210 NUP214 NUP50 NUP58 NUP98 OPA1 ORC1 OSBP2 PAM PARP4 PCNX4 PCSK7 PDPR PDS5A PDS5B PFAS PHF8 PHKB PI4KA PI4KB PIGN PIK3CD PIK3R4 PIK3R5 PIKFYVE PIP5K1A PITPNM1 PLCG1 PLEKHO2 POLD1 POLDIP3 POLE POLG POLQ POLR1B PPP1R16B PPP2R1B PPP6R1 PPRC1 PRDM4 PREX1 PROSER1 PRPF8 PRRC2B PSD4 PTK2B PTPN9 PYGB RAD54L RAD54L2 RALGAPB RAPGEF6 RASA3 RASGRP1 RASSF2 RASSF5 RBL1 RBL2 RCC2 RECQL4 RELCH RETREG3 RFWD3 RFX5 RIF1 RIPK1 RNF157 RNF40 RPAP1 RPRD1B RPS6KA2 RRP12 RRP1B SAP130 SBF1 SCAP SCD SCYL2 SEC23A SEC23IP SEC24A SEC24B SEC24C SEC24D SEC31B SEL1L SEL1L3 SELL SF3B1 SF3B3 SGPL1 SIN3A SLC16A1 SLC1A4 SLC20A1 SLC23A2 SLC35D1 SLC35E2B SLC37A3 SLC38A2 SLC39A14 SLC39A9 SLC41A1 SLC44A2 SLC4A7 SLC7A1 SLC7A5 SLC9A6 SLFN13 SLFN5 SMG5 SND1 SNRNP200 SNX19 SNX27 SORL1 SPAG5 SPATA13 SPG11 SPIN1 SPTAN1 SPTBN1 SREBF2 ST6GAL1 STARD7 STAT1 STAT2 STAT5A STAT5B STIL STK10 STK35 STK38 STT3B SUN2 TANGO6 TAPBP TARBP1 TBC1D14 TBC1D5 TBC1D9B TC2N TCAF2 TEX2 TFRC TGFBR1 TGFBR2 TGFBRAP1 THADA TIAM1 TIMELESS TJP2 TMEM131L TNFAIP3 TNFRSF10B TNPO3 TOP3A TP53BP1 TP53BP2 TP53INP1 TPP1 TPP2 TRAPPC11 TRERF1 TRIM37 TRIP12 TRPC4AP TSC2 TTC17 TTC7A TTI1 TTL TUBGCP6 TXNDC11 TYK2 UBA1 UBA6 UBAP2L UBE4A UBR3 UBXN7 UGGT1 UHRF1 UNC13D UPF1 USP19 USP22 USP24 USP28 USP9X VARS1 VPS11 VPS39 VPS8 WASHC4 WASHC5 WDFY1 WDHD1 WDR11 WDR6 WDR62 WDR7 WWP2 XPO5 XPO6 XPOT YTHDF3 ZBED4 ZBTB11 ZC3H11A ZDHHC5 ZFP1 ZNF160 ZNF367 ZNF512 ZNF589 ZSWIM8

Column: NIHMS1737333-supplement-Table_S2.xlsx-Downregulated_genes-Latent_v_Negative
Caption: overlapped in 2 independent transcriptome analyses of HIV-1 latency models in resting T cells (**Table S2**)
Genes (123): ABCD2 ACER3 ADCY7 AHCYL2 ALDH18A1 ALDH5A1 ANAPC1 ANKRD27 AP3M1 AP4E1 AQR ATL2 ATP8B3 BLZF1 C2CD5 CCNE2 CCR4 CEP78 CIITA CMTR2 COPA CRKL CYFIP1 DCK DCLRE1A DDHD2 DDIAS DOCK2 DPP4 DTL EDEM1 EIF2AK3 EIF4E3 EXO1 FBXL14 FLI1 FNIP2 FOXRED2 FRMD6 GALNT3 GDAP1 GNS GPD2 IL23R INTS2 ITGB1 JAK2 KLF10 KPNA1 LCP1 LIN54 LMBRD2 LRRC8D MFN2 MSN MTRR NCOA2 NNT NOD2 NRAS NT5C2 NUP155 NUP188 NUP205 OSGIN2 PARP4 PCNX4 PDCL PDIK1L PIGN PLEK POLR2A PRKAA1 PTER RAD54B RANBP10 RASA2 RBBP9 RBL2 RNF6 RPRD2 SAMHD1 SCAMP1 SCYL2 SEC24B SELL SESN1 SHCBP1 SLC10A7 SLC23A2 SLC25A32 SLC40A1 SLC41A1 SLC9D1 SNX27 SPIN1 ST8SIA4 STT3B TAF2 TAF5L TMEM184C TMEM209 TOR1AIP1 TPK1 TPP1 TRAPPC11 TTLL5 UBR3 UEVLD UHRF1 VPS26C WDR11 WDR48 XPOT ZBED4 ZNF160 ZNF17 ZNF304 ZNF441 ZNF468 ZNF615 ZNF813 ZZZ3

Column: NIHMS1737333-supplement-Table_S2.xlsx-Downregulated_genes-Intersect_Replicating_v_Latent__v__Replicating_v_Negative
Caption: overlapped in 2 independent transcriptome analyses of HIV-1 latency models in resting T cells (**Table S2**)
Genes (74): ARAP1 ARHGAP30 ARHGAP45 ATP2A3 CAD CAND1 CCAR2 CCL22 CNOT1 CPSF1 DDB1 DENND4B DIAPH1 EDC4 ELAPOR1 ESYT1 FBH1 FLNA GANAB GBA2 GCN1 HERC1 HMGXB3 HUWE1 INTS1 INTS3 ITGA5 ITGAL ITPR3 JAK3 KNTC1 MADD MMS19 MTMR3 NAT10 NCAPD2 NLRC5 NLRP1 NUP188 NUP210 PITPNM1 PLCG1 PLEKHO2 POLE PPRC1 PRPF8 PRRC2B PTK2B PYGB RCC2 RECQL4 RETREG3 SEC24C SEC31B SF3B3 SLFN13 SMG5 SNRNP200 STAT5A STK35 STK38 SUN2 TARBP1 TBC1D9B TUBGCP6 USP22 USP24 VARS1 VPS39 XPO5 XPO6 ZNF512 ZNF589 ZSWIM8

Column: NIHMS1737333-supplement-Table_S2.xlsx-Downregulated_genes-Intersect_Replicating_v_Negative__v__Latent_v_Negative
Caption: overlapped in 2 independent transcriptome analyses of HIV-1 latency models in resting T cells (**Table S2**)
Genes (51): ABCD2 ADCY7 AHCYL2 ALDH18A1 ANAPC1 ANKRD27 AQR C2CD5 CMTR2 COPA CRKL CYFIP1 DOCK2 DTL EDEM1 EXO1 FNIP2 GNS GPD2 INTS2 JAK2 LCP1 LRRC8D MFN2 MSN NCOA2 NNT NT5C2 NUP155 NUP188 NUP205 PARP4 PCNX4 PIGN RBL2 SCYL2 SEC24B SELL SLC23A2 SLC41A1 SNX27 SPIN1 STT3B TPP1 TRAPPC11 UBR3 UHRF1 WDR11 XPOT ZBED4 ZNF160
